Gene lists read by software from the paper's tables and supplementary files (Rummagene). Names were converted to human gene symbols, whatever the organism studied; row order is not kept.

Genes (24): IFNL2 DNAH5 KRT5 DNAH3 TLR3 RPL13A RSPH9 CCL2 CXCL10 DNAH12 DNAI2 DNAH6 RSPH1 DNAH2 IL17A RSAD2 IL6 DNAI1 IFNB1 MUC5AC FOXJ1 TJP1 RSPH4A TLR4
Column: jir-15-3661.nxml--Target_Gene
Caption: L13a (RPL13A) as a housekeeping gene. Details of primer sequences could be found in **Table 2**  Primers Used for RT-qPCRRPL13AFOXJ1MUC5ACZO-1Ki67p63KRT5DNAI1DNAI2DNAH2DNAH3DNAH5DNAH6DNAH12RSPH1RSPH4ARSPH9TLR3CXCL10IFNB1IL28ARSAD2TLR4CCL2IL-6IL-8IL-17A

Paper: PMC9242583
